Paper: PMC10868387
Source: Rummagene, which extracts columns of genes from supplementary tables. Genes are given as human symbols even where the study used another organism, and not in the table's order.

Column: fendo-14-1290766.nxml-Table_2-Targets
Genes (7): IL10 HGF IL9 MIF CSF1 TNFSF10 IL18

Column: DataSheet_1.docx-0-Exposure
Genes (26): KITLG HGF IL13 IL4 CCL3 IL6 TNFSF10 VEGFA IL17A IL10 IL18 IL9 CSF1 IL5 IL7 IL1RN CCL5 CSF3 CXCL10 CCL27 CXCL9 IL2 CCL2 MIF CCL4 CCL7

Column: DataSheet_1.docx-2-exposure
Genes (6): IL18 CSF1 IL9 TNFSF10 MIF IL10
